Paper: PMC4720499
Gene lists read by software from the paper's tables and supplementary files (Rummagene). Names were converted to human gene symbols, whatever the organism studied; row order is not kept.

Column: v1.xml-Table_3-Gene
Genes (5): ARID1B MN1 MUC2 NF2 SEMA4D
